Paper: PMC7169145
Source: Rummagene, which extracts columns of genes from supplementary tables. Genes are given as human symbols even where the study used another organism, and not in the table's order.

Column: RMV-26-251-s001.docx-0-Supplementary_Table_1_Published_enteroviral_2A_substrates_3
Genes (12): NUP62, SQSTM1, NBR1, NUP98, DMD, SRF, EIF4G1, DDX20, MAVS, NUP153, IFNAR1, PABPC1

Column: RMV-26-251-s001.docx-1-Supplementary_Table_2_Published_enteroviral_3C_substrates_3
Genes (34): HNRNPA1, PABPC1, NUP153, MAVS, NBR1, RELA, TAB1, NUP214, IRF7, HNRNPM, RIPK3, PTK2, POU2F1, SMARCB1, GTF3C1, BUB3, SMC3, TAB2, RIGI, MAP4, CREB1, UNC93B1, TAB3, PCBP1, EIF5B, CSTF2, SSB, TBP, NFKBIA, PCBP2, TNPO1, G3BP1, PRPF19, NUP62
